Gene lists read by software from the paper's tables and supplementary files (Rummagene). Names were converted to human gene symbols, whatever the organism studied; row order is not kept.

Genes (113): ABCB1, ACKR1, ACSM5, ADAMTS8, ADCY5, ADGRB3, ANKRD55, ANKS1B, ASPA, ASPH, ATP6V1G2, B3GAT1, C16orf89, CCDC141, CCL14, CCL19, CCL23, CD1D, CDCP1, CEACAM4, CERS4, CFP, CHODL, CKAP2L, CLEC1A, CLEC3B, CLEC4E, CLEC9A, CNR1, CNTN2, CTTNBP2, CUX2, DIRAS3, DMRTC1B, DNAH9, DNAJC28, DTNA, DYNLT5, E2F7, ELMO1, EMCN, FAM107A, FAM110D, FAM124A, FAM180B, FAM184A, FLT3, GALNT16, GAPT, GHRL, GIMAP1, GIMAP5, GIMAP7, GNG7, H1-0, HAAO, ITM2A, JAKMIP1, KLKB1, LAMB4, LGALS2, LINGO4, LRRC2, LRRK2, MAP3K9, MBOAT2, MPO, MPP1, MYRIP, NAP1L2, NOVA1, NPHS1, NPR1, NRROS, NT5E, OLFM1, OXER1, PORCN, PRKN, PTK6, RALYL, RBM11, RBP5, RUNDC3B, SCML4, SCN11A, SCN3B, SELP, SLC25A34, SLC35D4, SLC5A9, SLC6A16, SLITRK2, SNTG2, SORCS1, SRSF12, SV2B, TACR1, TDRD10, TDRD6, TDRP, TMEM121B, TMEM266, TMEM88, TNNT1, TPX2, TRPM6, UPK2, VIPR2, ZFP82, ZNF385D, ZNF582, ZNF835
Column: mmc2.xlsx-signatures-Data_S1_mRNA_miRNA_and_DNA_methylation_predictors_of_MODEL-P_related_to_STAR_Methods
Caption: 120 microRNA features, and 90 DNA methylation features were selected as the subtype signatures (**Data S1**)  Data S1. mRNA, miRNA, and DNA methylation predictors of MODEL-P, related to STAR Methods

Genes (75): ADAMTS20, ADGRF4, ARL14, C14orf39, DEFB135, DLX5, EVX2, FAM25A, FOXG1, GAD1, GDPD4, GORASP2, HBB, HOXA7, HOXA9, HOXD8, HRH1, IRX2, ITGA4, MMP13, MSX1, NETO1, NKX2-4, NPFFR1, NRN1, ODAPH, OR10S1, OR2T4, OR8D2, OR8G1, OR8G5, PAX9, PCDHB15, PCDHGA1, PCDHGA10, PCDHGA11, PCDHGA12, PCDHGA2, PCDHGA3, PCDHGA4, PCDHGA5, PCDHGA6, PCDHGA7, PCDHGA8, PCDHGA9, PCDHGB1, PCDHGB2, PCDHGB3, PCDHGB4, PCDHGB5, PCDHGB6, PCDHGB7, PCDHGC4, PENK, PI3, PITX2, PLET1, POLR1A, POU3F3, PRDM8, RTL9, RYK, SFT2D3, SIRPG, SIX2, SLURP1, SRPX2, SULT1C4, TBR1, TRIP13, TTLL1, ZFP42, ZIC1, ZNF154, ZNF382
Column: mmc2.xlsx-signatures-Unnamed_2
Caption: 120 microRNA features, and 90 DNA methylation features were selected as the subtype signatures (**Data S1**)  Data S1. mRNA, miRNA, and DNA methylation predictors of MODEL-P, related to STAR Methods

Paper: PMC8637475
